Source: Rummagene, which extracts columns of genes from supplementary tables. Genes are given as human symbols even where the study used another organism, and not in the table's order.

Genes (5): RP9, IMPDH1, PRPF31, CRB1, PRPF8
Column: 12889_2026_29022_MOESM1_ESM.pdf-12-Unnamed_3

Genes (7): ADCY3, ADCY4, ADCY1, ADCY5, ADCY6, ADCY7, ADCY2
Column: 12889_2026_29022_MOESM1_ESM.pdf-19-ABORTION_CONTEXTUAL_QUESTIONS

Paper: PMC13753309
